Paper: PMC3557959
Gene lists read by software from the paper's tables and supplementary files (Rummagene). Names were converted to human gene symbols, whatever the organism studied; row order is not kept.

Column: NIHMS420669-supplement-5.xlsx-Table-Unnamed_5
Caption: neuron specific BAF complex, or downstream neuritogenesis target genes, correlates with lower risk neuroblastoma (**Supplementary Fig. 4**)
Genes (63): ABTB3, ADAD1, ALK, ARHGAP15, ARID1B, ASIC2, ASXL2, CA10, CD300LD, CEACAM7, CHCHD4, CORIN, CTNNA2, CYRIA, CYTH1, DDX1, DPP6, DSCAM, EHD3, EIPR1, FAM120B, FAM135B, FAM47E, FSTL4, FUT5, HECW1, IFT43, KIF19, LIPC, LRPPRC, MAP2K7, MARCHF11, MBOAT1, MGLL, MSI2, MYCN, NEMP2, NOL10, NSUN2, PACSIN2, PALLD, PARD3, PDE3B, PDLIM1, PEX14, PYGL, RARB, RGS7, RILPL1, RRM2, SCOC, SOX6, ST3GAL2, SYT1, SYT6, TBC1D32, TMEM266, TSNARE1, UBA3, UQCC2, VSNL1, WDR45B, ZNF253

Column: nihms420669.nxml--Gene
Caption: generation sequencing were examined by PCR and Sanger sequencing in 74 additional neuroblastoma cases (**Table 2**)  Summary of recurrent genomic alterations observed in neuroblastoma*MYCNALKARID1BARID1AVANGL1ZHX2
Genes (6): ALK, ARID1A, ARID1B, MYCN, VANGL1, ZHX2

Column: NIHMS420669-supplement-4.xlsx-Table-Unnamed_8
Caption: additional cases of neuroblastoma obtained during a post-consolidation minimal residual disease (MRD) immunotherapy trial39 (**Supplementary Fig. 3**)
Genes (47): ALK, ARID1A, ARID1B, BAK1, CALCOCO2, CD300A, CMPK2, CYRIA, CYS1, DCAKD, DDX1, DENND3, DHX8, DNAH17, EHMT1, FAM20C, GALNT14, GHDC, GNGT2, GPD1, GPS1, H3-3B, HOXB3, HPCAL1, KPNB1, KRT17, KRTAP9-9, LBH, LRATD1, LY6H, MRPS23, MUC12, MYCN, NBAS, PSME3, QTGAL, RAD51C, RNF213, ROCK2, SCRT1, SOX11, SPHK1, TAF1B, TEAD1, TRIM3, TSPAN10, XYLT2

Column: NIHMS420669-supplement-4.xlsx-Table-Unnamed_9
Caption: additional cases of neuroblastoma obtained during a post-consolidation minimal residual disease (MRD) immunotherapy trial39 (**Supplementary Fig. 3**)
Genes (40): ABI3, AOC2, ARMC7, ATP5MC1, C1QTNF1, CAPN14, CD300C, CD300LB, CUEDC1, DDX1, DUS1L, E2F6, ETV4, GPIHBP1, GRHL1, HOXB4, KIF2B, KRTAP9-6, LFNG, LIN28B, METRNL, MRPL27, MUC17, NBAS, NMT1, ODC1, PDE6G, PDGFA, PPM1E, PUF60, RASSF10, RNF213, RRM2, RSAD2, STAT5B, TBKBP1, TMC6, UBE2O, UNK, YPEL2

Column: NIHMS420669-supplement-4.xlsx-Table-Unnamed_10
Caption: additional cases of neuroblastoma obtained during a post-consolidation minimal residual disease (MRD) immunotherapy trial39 (**Supplementary Fig. 3**)
Genes (34): AOC3, BMAL1, BRAT1, CD300C, CYTH1, DDX1, EHD3, EIF1, EME1, ENGASE, FASN, FBXL6, GNA13, HOXB5, KLF11, MEOX1, MYCN, NRBP2, NT5C, OXLD1, PHOSPHO1, POPDC1, RRM2, SLC45A4, STAT5A, TBX21, TMC8, TOM1L1, TRIM56, UBE2Z, VEZF1, VSNL1, ZFP41, ZNF517

Column: NIHMS420669-supplement-4.xlsx-Table-Unnamed_11
Caption: additional cases of neuroblastoma obtained during a post-consolidation minimal residual disease (MRD) immunotherapy trial39 (**Supplementary Fig. 3**)
Genes (36): AANAT, BPTF, BTBD10, CACNA1B, CCDC137, CCDC57, CD300E, COX11, CYRIA, CYS1, GAST, GLI4, GPR20, HOXB6, IL40, ITPR3, JPT1, KRTAP9-7, LRRC59, MYCN, NOL10, PLCD3, PLEC, PRKAR1B, RGS9, RNF144A, RUNDC3A, SEC14L1, SERPINE1, SLC52A2, SMC6, SNF8, SRSF1, STAT3, UNC13D, XDH

Column: NIHMS420669-supplement-4.xlsx-Table-Unnamed_12
Caption: additional cases of neuroblastoma obtained during a post-consolidation minimal residual disease (MRD) immunotherapy trial39 (**Supplementary Fig. 3**)
Genes (36): ACBD4, ADCK5, AP1S1, ARL16, ATP6V1C2, AXIN2, C17orf58, CAVIN1, CD300LD, CYRIA, DNAAF5, DYNLL2, GEN1, GIP, HPCAL1, IQCE, MYCN, NPTX1, OSBPL7, POPDC3, PTH, PTP4A3, RBFOX3, RHBDF2, RRM2, SLC25A39, SOST, STXBP4, SYNGR2, TRIM37, UQCC2, USP36, WBP2, ZNF652, ZNF696, ZNF7

Column: NIHMS420669-supplement-4.xlsx-Table-Unnamed_13
Caption: additional cases of neuroblastoma obtained during a post-consolidation minimal residual disease (MRD) immunotherapy trial39 (**Supplementary Fig. 3**)
Genes (37): ACSF2, ATP6V0A1, CEP112, COMMD5, CPSF1, CYGB, CYRIA, DUSP3, FAR1, G6PC1, GRN, HAP1, HEXIM1, HGS, HLF, HOXB7, IGF2BP1, IP6K3, KPNA2, KRTAP16-1, MRPL10, MSGN1, NUP85, ODC1, OR4D1, PARP10, PDIA6, PHB1, PREP, RRM2, SLC16A3, SOX9, TIMP2, TK1, TOP1MT, TRIM47, TTYH3

Column: NIHMS420669-supplement-4.xlsx-Table-Unnamed_14
Caption: additional cases of neuroblastoma obtained during a post-consolidation minimal residual disease (MRD) immunotherapy trial39 (**Supplementary Fig. 3**)
Genes (29): AFMID, AMZ1, APOH, B4GALNT2, CD300E, CHAD, CSNK1D, ENPP7, FAM171A2, GGA3, GRINA, HEXIM2, HOXB8, KCNS3, KRTAP17-1, LEMD2, LRRC46, MPP3, MRPL12, NAGLU, PRCD, PRDM1, SKA2, SPON1, SUN1, TRIM65, VGF, VSNL1, ZNF250

Column: NIHMS420669-supplement-4.xlsx-Table-Unnamed_15
Caption: additional cases of neuroblastoma obtained during a post-consolidation minimal residual disease (MRD) immunotherapy trial39 (**Supplementary Fig. 3**)
Genes (31): AARSD1, ATG5, BIRC5, CBX2, CD300LG, FMNL1, GET4, GNA12, GNGT2, HOXB9, HPCAL1, JUP, LGALS3BP, MLN, MMD, MRPL38, MRPS7, NAT16, NGFR, NOL10, OR4D2, RAB37, RHPN1, RRAS2, RSAD1, SCRN2, SLC25A10, SLC39A11, SMC6, SPATC1, VSNL1

Column: NIHMS420669-supplement-4.xlsx-Table-Unnamed_16
Caption: additional cases of neuroblastoma obtained during a post-consolidation minimal residual disease (MRD) immunotherapy trial39 (**Supplementary Fig. 3**)
Genes (31): ABI3, ADAP1, ATP6V1C2, CANT1, CBX8, CD300LF, CD7, CHMP6, EPX, FBF1, GEN1, HSD17B1, ITGA2B, KRT33A, MAFA, MIF4GD, MOGAT3, MPP2, MYCBPAP, NXPH3, ODC1, PPP1R27, PRKCA, PSMA1, RUNDC1, SLC39A4, SMC6, SP6, SPATA32, TMEM100, TMEM235

Column: NIHMS420669-supplement-4.xlsx-Table-Unnamed_17
Caption: additional cases of neuroblastoma obtained during a post-consolidation minimal residual disease (MRD) immunotherapy trial39 (**Supplementary Fig. 3**)
Genes (32): ACOX1, AMZ2, CARD11, CBX4, COASY, COPB1, COX19, EPN3, FKBP10, GEN1, GPATCH8, KRT33B, MAP3K14, MKS1, NHERF1, OPLAH, P4HB, PCTP, PDIA6, PHOSPHO1, PLOD3, PPY, PRAC1, PRR11, RTN4IP1, SLC25A19, SP2, SPOP, TNRC6C, TSNARE1, VPS28, ZC3H3

Column: NIHMS420669-supplement-4.xlsx-Table-Unnamed_18
Caption: additional cases of neuroblastoma obtained during a post-consolidation minimal residual disease (MRD) immunotherapy trial39 (**Supplementary Fig. 3**)
Genes (29): ADGRB1, ANKFN1, ARHGDIA, ARSG, C1QTNF1, CYP2W1, EXOSC4, GRB2, GRM4, HOXB13, KCNF1, KRT34, LPO, MLX, MSGN1, NAT9, NOL10, NT5C3B, PDE3B, PNPO, PYY, QRSL1, RPL27, SECTM1, SLC35B1, SMG8, SPATA20, TONSL, ZNHIT1

Column: NIHMS420669-supplement-4.xlsx-Table-Unnamed_19
Caption: additional cases of neuroblastoma obtained during a post-consolidation minimal residual disease (MRD) immunotherapy trial39 (**Supplementary Fig. 3**)
Genes (33): ALYREF, ARC, ARHGAP27, ATP6V1C2, BAIAP2, CACNA1G, CDK3, CHLSN, CIMIP5, CLDN15, CYP2R1, ENGASE, FAM117A, FZD2, GPAA1, GPT, HMGA1, IFI35, KLHL10, KRT31, MPO, NAGS, NOG, PRR15L, PSMC3IP, SLC16A6, SLC38A12, SSTR2, ST6GALNAC2, TBC1D16, TMC6, TTLL6, ZNF652

Column: NIHMS420669-supplement-4.xlsx-Table-Unnamed_20
Caption: additional cases of neuroblastoma obtained during a post-consolidation minimal residual disease (MRD) immunotherapy trial39 (**Supplementary Fig. 3**)
Genes (30): ABCC3, ANAPC11, ARHGAP27, C17orf67, CALCA, CCDC40, CDK5RAP3, COG1, CYC1, EVPL, FIS1, GRIN2C, GSDMD, KAT7, KLHL11, LMTK1, MTRES1, PDIA6, PSCA, RETREG3, SLC66A3, SMIM29, SOCS3, ST6GALNAC1, TMC8, TMEM101, TSPOAP1, UTS2R, VAT1, WIPI1

Column: NIHMS420669-supplement-4.xlsx-Table-Unnamed_21
Caption: additional cases of neuroblastoma obtained during a post-consolidation minimal residual disease (MRD) immunotherapy trial39 (**Supplementary Fig. 3**)
Genes (26): ACLY, ANKRD40, BEND3, CACNG5, CALCB, CCDC43, COPZ2, DGKE, FDXR, GAA, IL40, KCNF1, KRT37, LY6K, MROH6, NPB, OGFOD3, RND2, ROCK2, RPS10-NUDT3, SHARPIN, SRP68, TAC4, TUBG1, VCF1, ZFTRAF1

Column: NIHMS420669-supplement-4.xlsx-Table-Unnamed_22
Caption: additional cases of neuroblastoma obtained during a post-consolidation minimal residual disease (MRD) immunotherapy trial39 (**Supplementary Fig. 3**)
Genes (28): BRCA1, CACNG4, CALCOCO2, CIMIP5, DBF4B, E2F6, EIF4A3, ENPP7, FADS6, GALR2, GPR146, HEXD, INSC, KIFC2, KRT38, MAF1, MTNAP1, NAPRT, ODAD4, PACSIN1, PCYT2, PDSS2, PRKAR1A, SUPT4H1, SYNGR2, THEM6, TMEM94, TUBG2

Column: NIHMS420669-supplement-4.xlsx-Table-Unnamed_23
Caption: additional cases of neuroblastoma obtained during a post-consolidation minimal residual disease (MRD) immunotherapy trial39 (**Supplementary Fig. 3**)
Genes (28): CARD14, CASKIN2, CBX2, CNP, CPSF4L, CYBC1, EEF1D, FAM20A, FOXH1, GPER1, GREB1, LSM12, MXRA7, NFE2L1, PGS1, PLEKHH3, RNF43, SIRT7, SLC66A3, SLURP1, SOX6, SPDEF, TEPSIN, TK1, TRIM25, USH1G, WDR97, ZACN

Column: NIHMS420669-supplement-4.xlsx-Table-Unnamed_24
Caption: additional cases of neuroblastoma obtained during a post-consolidation minimal residual disease (MRD) immunotherapy trial39 (**Supplementary Fig. 3**)
Genes (31): ABCA8, ADAM11, AFMID, ANKRD40CL, CACNG1, CBX1, CBX8, CCR10, CDC42EP4, COIL, DLX4, DNAJC7, EXOC7, G6PC3, HGH1, HSF5, ILRUN, JMJD6, KRT32, LYPD2, MAFG, NARF, NTSR2, OTOP2, PPP1R16A, ROCK2, SGSH, SLC38A10, TIGD5, TSEN54, ZFAND2A

Column: NIHMS420669-supplement-4.xlsx-Table-Unnamed_25
Caption: additional cases of neuroblastoma obtained during a post-consolidation minimal residual disease (MRD) immunotherapy trial39 (**Supplementary Fig. 3**)
Genes (30): ABCA9, ATP5MC1, BIRC5, CBX4, CNTNAP1, DLX3, DNAH17, E2F6, FOXJ1, FOXK2, GJC1, HDAC5, HELZ, LLGL2, LPIN1, LYNX1, METTL23, MROH1, MTMR4, NKIRAS2, OTOP3, PYCR1, PYCR3, SCPEP1, SDK2, SLC26A11, SLC33A2, TMEM106A, UNCX, WFIKKN2

Column: NIHMS420669-supplement-4.xlsx-Table-Unnamed_26
Caption: additional cases of neuroblastoma obtained during a post-consolidation minimal residual disease (MRD) immunotherapy trial39 (**Supplementary Fig. 3**)
Genes (18): ABCA6, EZH1, GFUS, GREB1, HID1, HIGD1B, ITGA3, KRT35, MICALL2, MYADML2, RECQL4, RNF157, RNF213, SNX11, SRSF2, TOB1, UBE2Z, ZNF385C

Column: NIHMS420669-supplement-4.xlsx-Table-Unnamed_27
Caption: additional cases of neuroblastoma obtained during a post-consolidation minimal residual disease (MRD) immunotherapy trial39 (**Supplementary Fig. 3**)
Genes (24): ABCA10, AKAP1, CDR2L, CYTH1, EFTUD2, HROB, INTS1, KRT36, LRRC14, LY6D, MYO15B, NOTUM, NTSR2, PDK2, RNF213, RPL38, SCX, SEPTIN4, SKAP1, SNF8, SPAG9, TBC1D16, WDR45B, ZNF623

Column: NIHMS420669-supplement-4.xlsx-Table-Unnamed_28
Caption: additional cases of neuroblastoma obtained during a post-consolidation minimal residual disease (MRD) immunotherapy trial39 (**Supplementary Fig. 3**)
Genes (22): ABCA5, ASB16, ASPSCR1, CCDC40, DHX58, GML, HGH1, KRT13, LPIN1, LRRC24, MFSD11, MRPL58, MYO15B, NME1-NME2, PSMD12, RAB40B, RAMP2, SAMD14, TEX14, TTYH2, UBALD2, ZNF707

Column: NIHMS420669-supplement-4.xlsx-Table-Unnamed_29
Caption: additional cases of neuroblastoma obtained during a post-consolidation minimal residual disease (MRD) immunotherapy trial39 (**Supplementary Fig. 3**)
Genes (21): ACTG1, ATP5PD, C8orf82, CYP11B1, DNAAF19, DNAI2, FN3KRP, GAA, KAT2A, KRT15, MAFK, MAP2K6, MBTD1, MSI2, PITPNC1, PPP1R9B, QRICH2, RECQL5, SOCS3, USP36, VPS25

Column: NIHMS420669-supplement-4.xlsx-Table-Unnamed_30
Caption: additional cases of neuroblastoma obtained during a post-consolidation minimal residual disease (MRD) immunotherapy trial39 (**Supplementary Fig. 3**)
Genes (20): BOP1, CYP11B2, EIF4A3, ENDOV, FAM187A, FN3K, FSCN2, GIP, HSPB9, KIF19, KRT19, LRRC45, MAPK15, PRPSAP1, SGCA, TIMP2, TMEM184A, TMUB2, UTP18, WNK4

Column: NIHMS420669-supplement-4.xlsx-Table-Unnamed_31
Caption: additional cases of neuroblastoma obtained during a post-consolidation minimal residual disease (MRD) immunotherapy trial39 (**Supplementary Fig. 3**)
Genes (17): ATXN7L3, BTBD17, CARD14, COA3, FAAP100, GFAP, IGF2BP1, KRT9, LY6E, MGAT5B, NPTX1, RAB5C, RAC3, SACK1H, SAP30BP, SCX, TBCD

Column: NIHMS420669-supplement-4.xlsx-Table-Unnamed_32
Caption: additional cases of neuroblastoma obtained during a post-consolidation minimal residual disease (MRD) immunotherapy trial39 (**Supplementary Fig. 3**)
Genes (21): ARL4D, CA10, CNTD1, COL1A1, DCXR, GPR142, HOXB1, HSF1, ITGB4, KCNH4, KCNJ16, KCTD2, KIF18B, KRT14, LGALS3BP, NPLOC4, PGS1, PSMG3, SGSH, UBTF, ZNF251

Column: NIHMS420669-supplement-4.xlsx-Table-Unnamed_33
Caption: additional cases of neuroblastoma obtained during a post-consolidation minimal residual disease (MRD) immunotherapy trial39 (**Supplementary Fig. 3**)
Genes (20): B4GALNT2, BECN1, C1QL1, CANT1, DGAT1, GALK1, GPRC5C, HCRT, HOXB2, KCNJ2, KRT16, NOL11, RFNG, SCRIB, SLC16A5, SLC26A11, SLC4A1, TMEM92, ZNF34, ZNF750

Column: NIHMS420669-supplement-3.xlsx-Table-Unnamed_3
Caption: protein-encoding genes (range, 0 to 18 per tumor; Supplementary Tables 4 and 7 and **Supplementary Fig. 2**)
Genes (347): A2ML1, A4GALT, ABCA6, ABCA8, ACADS, ACAN, ACBD4, ACTN2, ADAM22, ADAM29, ADGRG4, AGMO, AGT, ALK, ANK3, ANKRD34B, ANXA10, AP1S2, ARHGAP35, ARHGEF40, ARID1A, ARID1B, ARSI, ASIC2, ATP1A2, ATP7A, ATP8A1, AVIL, B4GALT1, BBX, BICDL1, BLTP2, BMPR2, C2CD3, C2CD5, C8orf58, CASP8AP2, CATSPERE, CBX1, CCDC8, CCR2, CCSER1, CCT6A, CD83, CDAN1, CDH2, CDH5, CDH8, CEACAM18, CEP43, CFAP263, CFAP54, CFHR5, CHD7, CHMP2A, CHRNB2, CLASP1, CLCA4, CLGN, CNOT12, COL6A1, COL6A5, COL7A1, COLGALT2, CPLANE1, CPNE6, CREBBP, CTBS, CTC1, CTH, CTNNA3, CUL4B, CYP2A13, DACT1, DCDC2, DCT, DDX3X, DENND3, DIS3L, DMRT1, DMXL1, DNAH11, DNAH17, DNAH2, DNAH3, DNAJB9, DNAJC24, DOCK8, DPY19L1, DSG3, DSP, DZIP1, EBF2, ECD, EIF4ENIF1, ELOA2, EMILIN1, ENOX1, ENTPD4, EP300, EPG5, EPS8L3, ERBB3, ERBB4, ERN1, ETFA, ETV4, EXOC1, FAAP100, FAM111A, FAM120C, FAR1, FASN, FBN1, FBXO11, FBXO16, FLACC1, FMO5, GABRA1, GGNBP2, GLIPR1L2, GPATCH4, H4C13, HCFC2, HECTD1, HEPACAM, HFE, HIPK4, HLA-A, HNRNPM, HORMAD1, HOXB6, HOXB8, HP, HRAS, IDH2, IKZF1, IL18RAP, IL37, ING1, ING3, INPPL1, IQSEC2, ISX, ITGA6, JARID2, KAT8, KCNH4, KCNJ10, KDM5A, KIAA0319, KIAA0408, KIF15, KIF16B, KLHDC7B, KLHL25, KNG1, KRTAP16-1, KYNU, LAMB2, LEPR, LHFPL1, LILRB3, LPAR4, LRIF1, LRP1B, LRP2, LRP6, LRRC28, LRRC75B, LUZP2, MAML2, MAN2C1, MC2R, MCUB, MCUR1, MECOM, MERTK, MKI67, MME, MOGAT3, MON1B, MPPED2, MRPL21, MUC16, MUC17, MUC4, MUC5B, MYBL1, MYOM1, MYOZ1, N4BP2, NCOA3, NDFIP1, NETO1, NLRC4, NLRP1, NLRP13, NOS1, NOX1, NPHP1, NPNT, NPY1R, NR4A3, NUP210, NUP93, OR10J1, OR2AG1, OR4A16, OR4D6, OR5AP2, OR8S1, ORMDL1, OSBP, P2RY10, PAPPA, PARD3B, PARS2, PCDHA8, PCDHB14, PCDHB16, PCED1B, PDE4DIP, PDE6G, PDGFC, PFKP, PHKA1, PHLDB1, PI16, PIF1, PIK3CB, PLAAT5, PLK1, PLPP4, PLSCR4, PML, PPA2, PRSS16, PRSS23, PTCH1, PTPN13, PVRIG, QRICH2, R3HDM1, RAET1G, RAI1, RASA1, RASGRP3, RB1CC1, RBM19, RBMS2, REC8, RESF1, RGS12, RIGI, RIMBP2, RIOX2, RIPOR3, RNASEL, RNF146, RNF17, RNF180, RPAP3, S100B, SAMD14, SERPINA11, SERPINA2, SHPRH, SIGLEC7, SLC1A1, SLC25A12, SLC25A2, SLC29A3, SLC38A4, SLC43A1, SLC5A1, SLCO1C1, SMCP, SNCAIP, SPAG17, SPATA31H1, SPIRE2, SPNS3, SPOCK2, SPOCK3, SPRED2, ST18, STAB2, STAM2, STOX1, STRADB, SYNJ2, SYT6, TAAR2, TAF1, TDRD10, TEKT4, TEX36, TGFA, TGFBR3, THADA, TLE1, TLN1, TMEM130, TMEM144, TMEM171, TMEM200A, TMPRSS5, TNFSF13, TRAK1, TRIM32, TRIM56, TRIP10, TRPC6, TRPM4, TTF2, TTLL6, TTN, TUBA8, TUBGCP3, TULP4, UBA1, UGT2A1, UROS, USP20, USP29, USP43, UTP4, VANGL1, VAV1, VCAN, VPS35, VWA5A, WASHC4, WBP4, WDR48, WWC3, ZBED4, ZHX2, ZNF146, ZNF521, ZNF524, ZNF568, ZNF646, ZNF682, ZNRF3, ZSCAN23
